Paper: PMC7642525
Source: Rummagene, which extracts columns of genes from supplementary tables. Genes are given as human symbols even where the study used another organism, and not in the table's order.

Column: fgene-11-568052.nxml--Genes
Caption: revealed that five genes (HOXA4, MUC6, CHST15, TBX10, AMER1) including seven recurring heterozygous mutations (**Table 1**)  De novo variants recurrent in at least two familiesHOXA4MUC6CHST15TBX10AMER1
Genes (5): HOXA4, MUC6, AMER1, TBX10, CHST15
